Gene lists read by software from the paper's tables and supplementary files (Rummagene). Names were converted to human gene symbols, whatever the organism studied; row order is not kept.

Genes (9): C12orf57 C2 C3 C4A C5 C6 C7 C9 SUPT20H
Column: plants-11-00546.nxml--Unnamed_0
Caption: as color, texture and differentiation potential were used to determine the callus formation response (**Table 2**)  Medium composition for Leptocarpha rivularis callus induction. Different combinations of auxins and cytokines were used: 1-naphthaleneacetic acid (NAA), 6-benzylaminopurine (BAP), isopentenyl adenine (2ip), kinetin (KIN), thidiazuron (TDZ), zeatin (Z). n.c.i.: no callus inductionInduction MediaC0C1C2C3C4C5C6C7C8C9C10C11C12C13C14

Paper: PMC8878025
